Source: Rummagene, which extracts columns of genes from supplementary tables. Genes are given as human symbols even where the study used another organism, and not in the table's order.

Genes (5): TCEAL1 YAP1 CCN2 ANKRD1 GAPDH
Column: 41420_2024_2216_MOESM1_ESM.pdf-3-Unnamed_1

Genes (7): YAP1 CCN2 TCEAL1 GAPDH PTEN EZH2 ANKRD1
Column: 41420_2024_2216_MOESM1_ESM.pdf-4-Unnamed_1

Genes (6): CCN2 YAP1 EZH2 ANKRD1 TGFBR2 TCEAL1
Column: 41420_2024_2216_MOESM1_ESM.pdf-95-Unnamed_0

Genes (287): BBC3 FIGNL1 ATF7 ZSWIM6 GREM1 UBE2S PRC1 GINS1 DCUN1D1 TUBA1B AVPI1 BIRC3 MVB12B TMEM144 MINDY2 LSM3 AURKA PKP2 GPATCH4 CCDC57 PEA15 COMMD8 FUS RAB37 TMTC2 HMOX1 SKA2 RRM2 SMAP2 PRR7 ABAT HJURP AMOTL2 AKR1B1 RAP1GAP CDH17 ABCC6 PDP2 SERPINE1 NFIA ABCA8 PRIM1 FANCI CENPE ORC1 LRRC8C CDKN1C RARB KIF22 CEACAM19 CCNA2 P3H2 B3GNT3 ECM1 LDHD TK1 GPR39 MCM4 NASP PKIB STAMBPL1 TMEM59L G2E3 DNAH1 CDCA2 GEMIN4 FKBP5 FGL1 ZNF789 ANXA13 KIF18B KRT222 KRT7 PLOD2 AGFG2 TF EIF2B3 SEMA3E EPAS1 PGAP2 KIF23 CEND1 ANKDD1B CFAP20 IFI35 SCIN HACD1 PTMA MYCBPAP PDCD4 BDKRB2 CYP51A1 EGF FGFR4 OGFRL1 APOD FAM149A TTYH2 YWHAQ NDRG1 CKS2 STK26 MR1 TNS4 ADGRF3 CALY CKS1B BIRC5 PCNA TROAP ABCB6 SH3BGRL2 JDP2 EPS8L3 PM20D2 CMSS1 PRPF4 KRT20 E2F2 CHAF1A ZWINT DYNC2LI1 FRMD6 KBTBD6 TTF1 SOCS2 ADCK1 PLK1 TGFB2 FSTL3 GOLT1A CA11 A1CF C2orf72 TEAD4 RAD18 LBHD1 HDAC4 GPN1 HIPK1 CENPX DBF4 FABP5 C1RL NEK8 PIGM CRYL1 TUBA1C ADGRB1 DTL PRODH2 ZNG1A LFNG MIS18A CCNB1 PRR11 ABR HTRA2 PCDH15 DQX1 UHRF1 BRSK1 SEH1L CENPM GJB1 CDR2 GAL3ST1 HSP90AA1 FANCD2 DLGAP5 NDUFAB1 NTNG2 PIMREG CLIP3 KIF11 CENPF ANXA9 TAF5L CDH1 SYNGAP1 ADRA2A SCML2 ADGRG1 NUP54 COL12A1 ADH1C RPIA ARL6IP1 TFAM CXCR4 EIF4EBP1 E2F5 PHAX MCM7 FAM111B CLMP EXO1 TTK EPB41L2 C5 WDR27 CEACAM1 EPHA2 PPP1R3E ANLN MCM8 MAP4K5 MAST4 FGB ARHGAP11A TRANK1 GOPC PIDD1 SCNN1A LDHA NUF2 MCF2L CLDN12 CDCA8 GABRA5 HAO1 MLXIPL SIAE TNS1 TRIP13 EIF4H MAD1L1 TGM2 FRY SUV39H2 KRT83 GSTA4 TRIM29 HECTD2 AKNAD1 NEB GPR176 WWC1 AQP7 CCNE1 SLC4A11 SASS6 CACNG4 IL11RA NEDD4 TEX30 TRIB2 FGF11 BUB1 FAM168B POLD1 AGR2 KDELR3 SRPX2 TNFRSF12A LYAR CDCA3 CABYR SHQ1 MAP3K14 NAA15 SELENBP1 NUP205 DSN1 NAV3 RAB26 MPZ MBNL2 PTP4A3 SHCBP1 UMPS GOLGA8O WDHD1 HSD17B8 EFEMP1 CCDC137 ATAD2 ROBO1 ZNF467 RACGAP1 TUBB4B GSTZ1 ATF5 STK38 CCND1 TRIM54 FMO5
Column: 41420_2024_2216_MOESM2_ESM.xlsx-siYAP_myc_bound-MYC_targets_from_chipseq_atlas_at_least_2_chip-seqs_over_4_in_A459

Genes (587): SFXN5 SSBP2 FGFBP1 DNER FAM219A VANGL2 TPST2 MMP2 NOC3L GOLGA7B CES1 CCL2 UHRF1 AQP3 CEND1 C2orf72 AMPH SERPINB7 ANKRA2 CNTNAP3 CDH6 PON3 ZNG1A GRIK2 ZCCHC24 LHX1 CPNE4 GOLT1A RAB37 C4orf36 GNL3 AXL PIK3R3 NDUFB3 TTC9 CCDC126 NPL PDE8B LSAMP LPCAT2 SLC12A2 MAST4 ZNF710 FGF2 TMEM144 ZFP36L2 CALY SPATA13 CTNNA2 ITGA5 ATF5 MMP16 BACH2 RFC4 CPS1 PDE3A POLD1 TEAD1 CRMP1 FAM222B G2E3 NAA30 STAT1 HERPUD2 NPY4R2 IGFBP4 NIP7 BIRC5 CACNA1G TMEM59L KRT8 FHIT CCBE1 EEA1 SELENBP1 MCM4 ROBO1 CXCR4 TTBK1 TMEM132A MCM8 BUB1 WWC1 PKP2 B3GNT3 RASSF8 UBE2S DTL LARGE1 FYN UTRN GALNT16 DNAJC9 FAM149A SH3BP4 CKS2 FIGNL1 LACTB2 TP53INP2 LHPP MAP3K14 MEGF9 SPOCK3 SOX4 PRSS12 STEAP1 DISP1 MANF PYCR1 CCDC184 PDIA5 PCSK5 ST3GAL1 KRT83 SMAD7 NDRG2 CARD19 DNAJB9 APLP1 NMNAT2 MCM7 POLA1 PDXK MAGED2 LRRC4B PTPN4 FRAT2 ZWINT CCNA2 CLDN1 ZNF467 DSN1 EEF1AKMT2 PRC1 AKR1B1 SLC2A12 ZNF488 L1CAM PIF1 ANXA9 CCNB1 TIMELESS SRGAP1 POLR3D SUDS3 FLNB CCND3 STRA6 RTN4RL1 ABLIM3 PIMREG PSG1 CDH17 NAGLU FKBP9 PPIL1 MOK GPR137B RECQL4 RRM2 ARID5B FAM111B STC1 CRYL1 EEF2KMT ADGRG1 ZNF395 KLHL24 CENPX ITGA1 MAP2 SCARA5 MAFK SH3BGRL2 NOS1 INSL4 ACSS1 LFNG DHRS9 PCOLCE2 ADGRF3 HSPD1 ZFP36 SLC25A32 PCSK1N DSE UMPS CCDC78 PPARG DCDC2 ARHGAP29 NAV3 RHCG EFNB1 CAMK2N1 WWTR1 LOXL2 CA13 SLC25A6 LDHA TUBA1B PLD5 TUBB4B CCK ANK3 NFIB RMI1 AVPI1 PCDHA4 ACVRL1 GSN ELFN2 TICRR CSE1L GAL3ST1 SPTB EPAS1 VGLL4 CFAP20 MYCBPAP TNS3 GXYLT1 HCN2 CA12 ATAD2 IER5L NFIA LRRC37A3 GPN3 QPCT SEH1L TIGD2 NDUFAF8 CYTH3 BANK1 MIER2 NTNG2 ATG9B HPCAL4 GRAMD2B PLA2R1 RASEF DLGAP5 MXD1 ENTPD7 RPL21 NR1H4 ITPR1 MBNL2 ABCA8 MRPL12 TFAP2A FMO5 FEZ1 IQGAP3 PDE3B HMMR FKBP5 MAF TCAF1 ENO1 GSTCD SFXN4 CENPF SLC4A7 SEMA3E XXYLT1 TNS1 UNG TNFRSF12A ATXN10 NICOL1 A1CF CEP131 CD79A IL1R1 KCTD17 ATAD3A MSANTD3 STS TMEM170A CHST7 SLC6A15 RFTN1 RUVBL1 NUCKS1 RASSF10 CD33 CEACAM21 ANTXR2 SLC16A6 SNAPC5 RASA3 MCF2L TBX3 FSTL3 ZNHIT6 ST6GAL1 CNTNAP1 THOP1 GALNT7 FBXO32 MICB SLC7A2 ITGA2 RAP1GAP2 SOX2 CCDC107 TRANK1 DNAH1 AMOTL2 TRIP13 ADRA2A SRPX2 TTC39B ATOH8 SH3TC1 ATP10A PPP1R3C ARHGEF3 ZNF703 PLEKHH2 FNIP2 GTF3A TUB MRM1 PRODH2 HSP90AA1 GATA3 ARHGAP11A DNAJC12 SMARCD3 SLC30A3 PLCD4 CHMP7 BCL3 CDKN1C NUP107 TM4SF20 FXYD2 BMF FGB SCN9A LRRC49 PLA2G4A CNKSR3 VMA21 RNF38 SORL1 SRCIN1 CHRM3 IL6R INHBB SERINC2 CTPS1 EBNA1BP2 BCL6 TRIB1 CHAF1A KIF5C PIK3R1 LAMA3 RAP1GAP LPGAT1 NPNT GFRA1 NR4A2 LGR6 TTK TLE3 ATAD5 NXN GPRC5B NEB CDK18 HHIPL2 NTRK3 TAPBPL ARHGEF40 FGFR2 POLR2L FBXL7 SASS6 NFATC2 KSR1 PCBP3 GREM1 NYNRIN MPZ NAV1 SDK1 PEA15 TGFB2 PRPF3 PLOD2 VPS37C OASL PUM3 CPLX2 RBL1 PNPT1 MICAL1 NR1D1 FRMD6 TNFRSF11A SCPEP1 TRIB2 FCGBP TMEM130 ELMO1 NECTIN2 LSM3 CDC7 SHCBP1 EXO1 FGL1 CAV1 NFIL3 AKNAD1 TAGLN2 CDCA3 ZNF469 FAM171B BNIP2 TMEM184B NRG2 TTC28 DCHS2 BCL9 TXNRD1 ADAM23 SGK3 MYH14 CREB5 SMOC1 ANLN VSIR IGFBP2 TMEM63C TMX4 SLC26A11 LMTK2 SNRNP48 NCMAP TCN1 RINT1 MRPL58 PRMT3 ADGRG6 CCDC137 GLB1 ZCCHC3 ETS2 ORC1 ST6GALNAC3 PYHIN1 GID4 JPH2 MGAM ZNF385A SLCO3A1 HECTD2 KIAA1217 SPSB1 FANCI CAMK1D BDKRB2 SYNPO NXT2 SERPINE1 RPL22L1 NAP1L2 NET1 PRR7 STMN4 KRT7 SLC23A2 LMBR1L HHIP VCAN LIMCH1 PFKFB3 PRR11 SOCS2 CBR4 DBNDD1 FANCD2 ADH1C CNTN1 D2HGDH PSD3 FGFR4 FRY ONECUT2 ATL1 CENPM HSD17B8 MRPL23 AGR2 NUAK2 PTP4A3 PSAT1 ATXN1 CST3 SLC27A1 NUF2 CENPE AFF1 ANGPT1 TMEM184A MMP24 LYAR SAAL1 BCL9L MTHFD1L GSTA4 GJB1 SNX5 ERI1 AP1S3 INPP4B MLEC CCDC121 EXOSC5 HAP1 ADAMTS15 SUSD1 CTTNBP2 SAMD4A TROAP PGM2L1 WDHD1 CTSA C1QTNF1 CHAF1B SYNPO2 KIFC3 CRIM1 PAQR9 TUBA1A NOLC1 PTPN11 IZUMO4 CREB3L1 RANBP1 FGA BTG2 DAZAP1 PFKP CRTAC1 PDGFB RACGAP1 SLC22A23 CCDC85B PGM5 CEACAM6 SKA2 BAIAP2L2 DDX31 GALNT5 PDZK1IP1 KIAA0319 EFEMP1 CDCA8 HCFC1R1 ZNF219 TMEFF2 TRIM9 CXCL2 NT5C2 CA11 SLC35F3 NCR3LG1 CEMIP DCLK1 PHF19 CALM2 TMEM139 BATF3 VEGFC ZSWIM6 PPP1R13L SYNDIG1 MDGA1 BBC3 KIF23 OSBPL10
Column: 41420_2024_2216_MOESM2_ESM.xlsx-siTAZ_myc_bound-MYC_targets_from_chipseq_atlas_at_least_2_chip-seqs_over_4_in_A459; 41420_2024_2216_MOESM2_ESM.xlsx-GSEA_siYAPsiTAZ-SITAZ_UP__MYC_EZH2_H3K27M3BOUND

Genes (9): SEMA3E IGFBP2 MCF2L CCDC126 STC1 CTTNBP2 ST3GAL1 TMX4 SLC6A15
Column: 41420_2024_2216_MOESM2_ESM.xlsx-siTAZ_myc_bound-Unnamed_10

Genes (30): PTP4A3 NTNG2 ROBO1 TMEM59L ANXA13 ADGRB1 MAST4 ANKDD1B A1CF TTYH2 BBC3 RARB TRANK1 BRSK1 FAM149A C2orf72 MCF2L PCDH15 FGF11 SEMA3E CALY ADRA2A SH3BGRL2 PKIB FGL1 MPZ CDKN1C ABAT RAB37 TRIB2
Column: 41420_2024_2216_MOESM2_ESM.xlsx-GSEA_siYAPsiTAZ-si_YAPUP__MYC_EZH2_H3K27M3BOUND

Genes (59): SERPINE1 FOXO3 XRCC1 CHEK2 PRDX1 EIF4EBP1 TP53 CHGA CDH2 EZH2 CCNB1 CASP3 MYC ASNS IGFBP2 CHEK1 YWHAE NFE2L2 YWHAB SETD2 NRG1 SMAD3 WWTR1 TIGAR CDKN1A TFRC G6PD FN1 HSPA1A CASP7 CCNE2 FOXM1 BCL2L11 SMAD4 MRE11 CDK1 CCNE1 FUT1 ESR1 TYMS BAK1 CCND1 BRCA2 PARP1 CASP9 RAD51 SRSF1 CD274 NOTCH1 STMN1 NRAS ETS1 LCN2 PCNA STK11 IRS1 CDKN2A SCD BID
Column: 41420_2024_2216_MOESM3_ESM.xlsx-GSEA_OF_PROT_NEG-Unnamed_1

Paper: PMC11511861
